Paper: PMC6985067
Source: Rummagene, which extracts columns of genes from supplementary tables. Genes are given as human symbols even where the study used another organism, and not in the table's order.

Column: 10549_2019_5438_MOESM1_ESM.docx-0-Biomarker
Caption: Supplementary material 1 (DOCX 223 kb)
Genes (7): PMS2, MSH2, MLH1, ERBB2, EGFR, CD274, MSH6
